Paper: PMC12620834
Source: Rummagene, which extracts columns of genes from supplementary tables. Genes are given as human symbols even where the study used another organism, and not in the table's order.

Column: fphar-16-1621092.nxml-TABLE_1-Target_gene
Genes (15): BAX, BCL2, CAT, CYP11B1, DDIT3, EIF2S1, GAPDH, HMOX1, IL6, MAPK8, NFE2L2, SOD1, TLR2, TLR4, XBP1
